Source: Rummagene, which extracts columns of genes from supplementary tables. Genes are given as human symbols even where the study used another organism, and not in the table's order.

Genes (557): DDX3X OTUD3 GRWD1 ODC1 NSD1 RPS28 KEAP1 ERRFI1 TXLNA ZFP36L1 ALKBH5 RPS23 GNAS KIF5B GBA2 TRIM25 HOXB9 RPL3 SIAH2 SESN2 ARHGAP35 CAPZA2 SLC8B1 HSPA8 RTN4 SLC25A36 PSME4 GNA11 ADRM1 VCP SLX9 CLINT1 MYLIP OGFRL1 CBX6 AP2S1 ZNF263 SRSF6 RCN2 SRSF7 RPS17 MAZ LRRC58 PDZD8 AIDA WDR1 GPRC5A IER2 AP2M1 SMURF2 TPT1 CERK RPL13 GEMIN5 JTB RPL19 CAMK1 SETD2 PTP4A2 ARL5B MYH9 MOGS L3HYPDH NACC2 ANKRD52 HSDL1 EIF5 IER3 AGPAT5 DCBLD2 YBX1 SLC25A43 SERP1 CRK TRABD CRYBG3 PAPSS2 PAIP1 TTLL12 SLC16A3 GLTP HNRNPF SLC38A2 CMTM4 SRP72 CNOT7 MAPK1 SLC39A14 SLC2A1 EZR TUBA1C MIDN CALM1 CLTC EIF4A2 SPEN ANKRD33B LDHA GEM FTH1 DHX29 RPL41 EIF4B SMARCD1 UBE2S RPL28 TOP2A ZFP36 SRXN1 SAMD4A DERL1 GORASP2 RPL37A MMS22L RBM15 TRIB1 DDX17 PHC2 MYC EIF2S3 CCT5 URB1 YTHDF2 HNRNPM KLHL15 ATF4 KLF6 DSP RNF139 PTMA HSPE1 MAPK1IP1L SLC7A5 ANXA2 BCL2L1 RPL21 MSX1 ACP1 RO60 ASPH TMEM41B CCNT1 NPC2 ZNF800 GADD45A LMNB2 HSP90AA1 EXOSC4 FAM171A1 RPL12 BZW2 ARF4 DUSP4 SACS MFHAS1 FEM1B MKI67 YWHAG FAM53C RPL27 FAM220A NT5DC2 UBB RPL18 EIF3A SPRING1 COXFA4 SPATA2L OAZ1 FAM168B UBE2N ARPC1A STK11 USP22 KLHL11 SLC38A1 SGTA PRNP NHLRC2 CHD1 EEF1B2 AGO2 STAM ZW10 NAP1L1 NUP107 ANKLE2 CTTN FKBP8 DNMBP ZCCHC8 DDX5 NPLOC4 CD151 CCN2 TUBB2A STUB1 HDAC3 TSPAN14 TMPO RPIA SERINC1 WDR45B RPS27 CREB3 FBXO30 SLC1A5 SNRNP48 HNRNPC RPS24 S100A6 XPO1 TNFRSF10B TUBB3 PHLDA2 SNRPD1 CTDSPL2 HCFC1 METTL16 CRIP1 H2BC18 RPLP0 KLHDC10 SRSF1 NR1D2 NFE2L2 VPS37B RPS8 TNFRSF12A RPL27A ANXA1 PPP1R14B NCKAP1 EEF1G ZNF664 CEBPG TMED2 CBFB VMP1 STC2 TMOD3 SPRYD3 RPL32 UHMK1 ARGLU1 PTMS VTI1A SNX6 TXNRD1 CCND1 CDC42EP1 PPP1R37 SERTAD2 TRAF4 STK38L GAN H4C5 UBA52 EEF1D CBX3 PAFAH1B1 FTL IFNAR1 CDC20 WSB2 SRRM2 MT1E PYCR2 SLC25A39 DCUN1D3 CFL1 CDKN1A CCNG1 CCT6A FBXO45 KLHDC2 TUBA1B VIM RMND5A HNRNPA0 EIF3L UBC SLC7A1 TK1 ALCAM ATP6V0C GPX4 CLU PLA2G12A CHD8 HMGN1 ZYX GNS AKAP12 MT1X RANBP1 EGLN1 PLEKHJ1 RDH10 ARFGEF1 DKK1 CUL1 ZC3H15 PLIN3 STIP1 MCL1 CDCA5 ELK4 OSMR RABGGTB HSPA5 CLDND1 H1-0 SAT1 DCAF13 SLC35B4 MTIF2 FAM3C PARVA BICD2 CAMSAP1 DNTTIP2 GCLC CCN1 HNRNPA2B1 PURB HOXB6 GEMIN4 MT2A GFPT1 XRCC6 FXYD5 SAE1 RPL7 RPL22 EIF4E TFDP1 RPL23 EIF1 APPBP2 MMGT1 PLCD3 ZNF207 GSPT1 PUM1 WEE1 EEF1A1 MDM2 COLGALT1 ID3 HSPD1 GNA13 HAPSTR1 HSP90AB1 CANX RNF213 CAV2 H3C12 C1QBP LAPTM4B MBTD1 MAP2K3 JUN IPO7 YDJC MTA2 PFN1 MTPAP FUBP1 ATP1B3 UBL4A NDUFV2 TMEM64 MRPS23 ENO1 RNF167 RRP1B MYBL2 SLC7A11 NFE2L1 CTPS1 ITGB1 H2AC11 PAK2 ERP29 ADM UBE3C CALM3 RPS19 NQO1 ZNF35 TOMM20 TNFRSF10D EMP1 TIMM17A C1GALT1 RPS6 GSTP1 DPM1 ZC3HAV1 SON CYB5B NONO SRSF2 PKM RPS19BP1 FAU C11orf24 HP1BP3 TAF1D MAN1A1 FOXK2 NTSR1 LGALS3BP TEAD1 KIFC2 RPS7 EEF2 ATP6V1C1 SCD CHCHD2 SNRPB XPOT NUFIP2 LDLR DYNLT1 ZBTB5 BAZ1A AFF4 NUDT5 H2AC13 CRKL TAOK1 H2AC6 INTS5 NUCLEOLIN UNC119B PLK2 TERF2IP RPS16 ANAPC13 RPL18A REEP4 BIRC5 SPOPL RPL35A COMMD2 ACTB PHLDA1 GADD45B ZBTB11 PARD6B NEK9 WDR74 PIM3 RPS27A H1-4 LONRF1 CDK6 ASH1L GRINA EIF4G2 SLC25A3 APPL1 DTD1 PABPC1 SQSTM1 FASLG PTGES3 CACUL1 PSMC5 SETD7 EPHA2 TMEM184C SLC25A32 VDAC2 RPL10 PRDX1 RHOB AMD1 TARDBP RPLP1 H3-3B NMT1 RASA3 ATP6V1G1 CNN3 DUSP6 PAICS TXN NDRG1 RPS3 TIMM21 ARHGAP5 GNAI3 PPP2CA FAT1 SPRED1 RPL7A G3BP2 PDP1 NBN TFRC NUDT19 TCP1 NPM1 PI4K2B CDC5L RBX1 BTBD10 MRPS27 PRR14L DBR1 TTC3 KLHL21 YWHAE H2BC21 MRPS12 SLTM QSER1 DNAJB1 STT3B NUP50 GUK1 PSMB4 ZDHHC12 RCC2 DDA1 ACTG1 TNPO1 LRP10 FAM162A PPP1R15A KBTBD2 DESI1 IPPK GAPDH FSCN1 KCTD10 RPL9 RPS20 GPI YWHAZ MED28 ARIH1 EIF4A3 RPL6 ZNF791 ZCCHC3 CCDC127 RPL4 TMEM123 THBS1 ZNF770 LRRC59 ZBTB38 VTI1B
Column: elife-38621-supp1.xlsx-RISC_bound_processed_10_reads-Gene_name
Caption: 5—figure supplement 3A. Interestingly, in addition to cyclin D1, MYC (Figure 5B) and CDK6 (**Supplementary File 1**)  Reads from coding and noncoding genes pulled-down with Ago proteins in HCT116 Drosha k.o. pLenti-CD95L cells.Tab 1: Reads from all genes; Tab 2: Reads from processed protein coding genes (>10 reads), Tab 3: Reads from unprocessed protein coding genes (>10 reads)

Paper: PMC6191286
